Paper: PMC8804215
Gene lists read by software from the paper's tables and supplementary files (Rummagene). Names were converted to human gene symbols, whatever the organism studied; row order is not kept.

Column: Table_1.docx-0-Gene
Caption: containing 10 µl of master mix SYBR Green, 1 µl of each primer ( **Table S1**)  Primes used for RT-qPCR  Click here for additional data file
Genes (22): STK11 CDK2 CDKN1B CAMKK1 CCNB2 CCNA2 CCNE1 CAMKK2 CCND3 CDK1 CCNB1 GAPDH KISS1R CHEK2 CCND1 CCNE2 CCNA1 CDK6 CDK4 CHEK1 CDKN1A KISS1
